Paper: PMC6040288
Source: Rummagene, which extracts columns of genes from supplementary tables. Genes are given as human symbols even where the study used another organism, and not in the table's order.

Column: 5194016.f1.xls-Table_S2-Unnamed_3
Caption: Table S1 shows the structure of 105 compounds in Acori Tatarinowii Rhizoma (ShiChangPu, ATR). Compounds information was found in the TCMSP (http://lsp.nwu.edu.cn/) and was input to Pubchem (https://www.ncbi.nlm.nih.gov/pccompound/) for compounds names to be uniformly standardized. Table S2 shows the targets prediction of 32 identified active compounds of ATR. Molecular targets information was found in the TCMSP (http://lsp.nwu.edu.cn/), SEA (http://sea.bkslab.org) and the Binding Database (http://www.bindingdb.org). The targets were obtained from different databases and input to UniProt (http://www.uniprot.org/) to make the targets names uniformly standardized. Noise and error information was eliminated by PharGKB (https://www.pharmgkb.org/), Therapeutic Target Database (DTT, http://bidd.nus.edu.sg/group/cjttd/), and the Comparative Toxicogenomics Database (CTD, http://ctdbase.org/). Table S3 shows the potential targets of 32 identified active compounds of ATR were associated with AD. In order to elucidate the action relations of ATR in Alzheimer's disease, the integration was performed by means of gene and AD vocabulary mapping by using the DisGeNET association type ontology to select the targets related to AD. Table S4 shows the 175 targets mRNA expression profiles in 84 normal tissues. The targets organ location network was used with the dataset: GeneAtlas U133A, gcrma (http://biogps.org)  Click here for additional data file
Genes (164): CDK2, TTR, KCNN1, BACE1, GSTP1, GABRA6, TUBB1, ERO1A, XPO1, KCNMA1, TUBB3, BCHE, RCE1, CALM1, TAS2R31, RAD52, GLI2, DRD2, TLR9, OPRD1, GPR183, NQO1, NCOA2, TACR3, DRD4, ADRA2B, ABAT, CCNA2, CHRM4, AKR1B1, CA13, HIF1A, ACR, KCNH2, SLC22A12, HDAC4, CYP1B1, LTA4H, DPP4, AKR1B10, PDE3A, PTAFR, NOS3, CA3, NOS2, KLF5, FOS, ADRA1A, HCN4, IMPDH1, HSD17B3, CHRM5, ADRA1B, EBPL, ESR1, ALDH5A1, ADRA2A, RXRB, ADRA1D, MIF, RELA, PIK3CG, GLI1, ESRRA, LYPLA2, HTR2A, F3, CA9, AHR, CA7, MAOA, CACNA2D1, PIM1, CALM2, SCN5A, DHCR7, KCNN2, PDE5A, SLC16A3, TNFRSF1A, CHRM3, GABRA1, CHRNE, PLAUR, TLR4, CISD1, CA14, CYSLTR2, QTRT1, CHRNA7, CHRNA2, PGR, CA4, NFKB1, PDE4B, ADH1C, MMP1, ADRB1, IMPDH2, MMP2, LTB4R, GABRA2, PTGS1, ADH1B, MAOB, CA5B, C1R, GUSB, LYPLA1, CA2, ODC1, CA6, ABCB1, NFE2L2, ABCG2, F2, KCNA3, PTPN1, SLC22A1, PLAU, IDO1, SCN8A, AR, MMP9, THRB, EBP, ESR2, LACTB, ACHE, GRIN2A, IL2, HTR3A, PDE3B, CYP1A2, DRD1, PDE4A, CHRM2, TLR8, TOP2A, TLR7, CYP1A1, CYSLTR1, AKR1C3, CALM3, APP, GLO1, MAPT, ADRB2, SENP6, CYP3A4, QPCT, HMGCR, CA5A, CREB1, SLC2A1, NQO2, ADRA2C, CA12, UGT2B7, SENP7, PTGS2, SHBG, CAMK2A, PTGER2

Column: 5194016.f1.xls-Table_S3-Table_S3_Information_of_targets-AD_interactions
Genes (85): ACHE, NOS2, CA2, TLR9, PLAU, PTGS2, GLI1, NQO2, EBPL, CALM1, LTB4R, MMP9, THRB, TACR3, DRD2, F3, CALM2, EBP, PIK3CG, DRD4, IDO1, PGR, TLR4, KLF5, IL2, PTPN1, ABCG2, ESR2, CYP1A2, KCNMA1, CAMK2A, FOS, NFKB1, MMP2, HMGCR, ADRB2, NOS3, CA9, RXRB, QPCT, ABCB1, ADRA2A, ADRA1A, CALM3, CHRNA7, BACE1, NQO1, ACR, AHR, GRIN2A, KCNA3, TNFRSF1A, F2, NFE2L2, ODC1, GLO1, PDE5A, AR, CYP3A4, PTGER2, MAOB, MAPT, MAOA, DRD1, HIF1A, ESR1, DPP4, CREB1, RELA, MIF, PDE4A, GSTP1, ADRB1, CYP1A1, SLC2A1, HTR2A, APP, HDAC4, TTR, C1R, MMP1, PLAUR, BCHE, PTGS1, CHRM2

Column: 5194016.f1.xls-Table_S4-Table_S4_The_information_of_the_175_Targets
Genes (160): DPP4, CYP1A2, TNFRSF1A, ODC1, HSD17B3, PTPN1, SENP7, NFKB1, CHRM4, PIM1, ADRA1A, HBA1, SHBG, SCN5A, SCN8A, MAOA, EBP, SLC22A1, CA13, ADRA1B, ADRA1D, MIF, NOS3, ACHE, CA5A, TLR4, MAPT, IL2, TOP2A, NQO2, CHRM2, PTGER2, CHRNE, ABCB1, KLF5, MMP1, KCNN2, AKR1C3, ESR1, QPCT, CYP3A4, GABRA1, BACE1, GRIN2A, DRD4, PLAUR, CA5B, PDE3A, NOS2, ABCG2, TLR7, CAMK2A, ADH1C, CHRM5, CYP1B1, CCNA2, SLC2A1, ERO1A, GLO1, PDE5A, CYP1A1, AKR1B10, CYSLTR2, THRB, KCNH2, F3, DHCR7, MMP9, FOS, GUSB, DRD2, RAD52, GAD2, SENP6, LACTB, TACR3, GABRA6, RELA, DRD1, BCHE, CALM3, GPR183, HDAC4, PDE4B, GSTP1, ESRRA, CA2, GLI1, ALDH5A1, ACR, LTA4H, PDE4A, AR, IMPDH1, HTR2A, PTGS2, HIF1A, TUBB1, IMPDH2, F2, GABRA2, ADRB2, CDK2, LTB4R, HTR3A, CHRM3, C1R, TTR, XPO1, APP, MMP2, ADRB1, CA9, PTGS1, ADRA2B, HSP90AA1, CACNA2D1, PLAU, QTRT1, MAOB, TLR8, ABAT, HMGCR, IDO1, CHRNA7, GLI2, CA12, ADRA2A, ADRA2C, KCNA3, SLC16A3, AHR, PIK3CG, LYPLA1, RCE1, CA3, ADH1B, KCNN1, CYSLTR1, KCNMA1, CHRNA2, LYPLA2, NCOA2, TUBB3, CREB1, PGR, CA7, CA6, AKR1B1, RXRB, CA4, PTAFR, CA14, SLC22A12, NQO1, CALM1, OPRD1, NFE2L2, ESR2, CALM2
